Paper: PMC6587277
Source: Rummagene, which extracts columns of genes from supplementary tables. Genes are given as human symbols even where the study used another organism, and not in the table's order.

Column: 12885_2019_5789_MOESM3_ESM.xlsx-Nervous_system_genes_found_enri-Symbol
Caption: highly expressed in the TrkB-T1 high expressers were associated with neural tissue (Additional file **3**)  Table S2. Of the 194 genes whose expression was enriched >3x in high TrkB-T1 mRNA expresser OSCCs, 73 are also highly enriched in normal neurological tissue. (XLSX 14 kb)
Genes (70): ADAM23, ADD2, ATRNL1, B4GALNT1, BDNF, CACNA1B, CACNA1I, CACNA2D1, CECR2, CNKSR2, CNTN5, CNTNAP2, CRMP1, CTTNBP2, DGKG, DIRAS2, DLX6, FGF12, FOLH1, FXYD6, GRM1, GSTM3, GSTM4, HHIP, HS3ST5, HS6ST2, IGFBP5, IGSF11, ISLR2, JAKMIP2, JAKMIP3, KCNG3, KCNH1, KCNH8, KIAA0319, LRP1B, LRRC4, MAP1B, MDGA1, MED12L, MPPED1, MRAP2, NKAIN2, NLGN1, NRXN3, PANX2, PCYT1B, PELI2, PLCB4, PTN, PYGO1, RAB6B, RIMKLA, RIMS4, RND2, RTN1, SAMD12, SBK1, SEMA6D, SLC7A11, SOX2, SPOCK3, SPP1, SYT13, SYT9, TRPM8, TSPAN7, UGT8, VWA5B2, WSCD2
